Paper: PMC10895904
Source: Rummagene, which extracts columns of genes from supplementary tables. Genes are given as human symbols even where the study used another organism, and not in the table's order.

Column: HEM3-8-e45-s001.pdf-8-Unnamed_0
Genes (10): AKR1C3 CD99 FUT1 HSD17B11 ITM2A ITM2B LIMS1 PDLIM1 SEPTIN6 SERPINB1

Column: HEM3-8-e45-s001.pdf-8-Unnamed_6
Genes (20): ARHGEF1 BNIP3L CAPG CD99 CITED2 CLEC12A CTSD CXCR4 DDIT4 ENO1 FAM162A JUNB NPM1 PDK1 PFKL PGK1 PMAIP1 SOCS2 TPI1 VIM

Column: HEM3-8-e45-s001.pdf-8-Unnamed_9
Genes (5): GPI HK1 PKM TPI1 VIM

Column: HEM3-8-e45-s002.xlsx-Hypoxia_Signature-List_of_the_119_HIF1A-target_genes_used_to_defined_the_Hypoxia_signature_Percio_et_al_2014
Genes (123): ABCB1 ABCG2 ADM ADRA1B AK4 ALDOA ALDOC ANGPT2 ANKRD37 ANXA1 ARNT BHLHE40 BHLHE41 BNIP3 BNIP3L CA9 CAD CALCRL CAPG CCN2 CCNG2 CCR7 CD99 CDKN1A CITED2 COL5A1 CP CTSD CXCL12 CXCR4 CYP2S1 DDIT4 EDN1 EGLN1 EGLN2 EGLN3 ENG ENO1 EPO ERO1A ETS1 FAM162A FECH FN1 FURIN GADD45B GAPDH GPI GPX3 HIF1A HIF1AN HK1 HK2 HMOX1 HSP90B1 ID2 IGF2 IGFBP1 IGFBP2 IGFBP3 ITGB2 JUNB KDM3A KDM4B KITLG KRT14 KRT18 KRT19 LDHA LEP LGALS1 LOX LRP1 MCL1 MET MMP14 MMP2 MMP9 MXI1 NAMPT NOS2 NOS3 NPM1 NR4A1 NRN1 NT5E P4HA1 P4HA2 P4HTM PDGFA PDK1 PFKFB3 PFKL PGK1 PKM PLAUR PMAIP1 PPP5C PROK1 RCOR2 S100A4 SENP1 SERPINE1 SLC2A1 SLC2A3 SOX9 STC2 TCF3 TERT TF TFF3 TFRC TGFA TGFB3 TGM2 TPI1 TWIST1 UCN2 VEGFA VHL VIM ZEB1 ZEB2

Column: HEM3-8-e45-s002.xlsx-Additional_Hypoxia_Signatures-Additional_Hypoxia_Signatures
Genes (81): ADM AK3 ALDOA ANGPT2 APEX1 BHLHE40 BIK BNIP3 BNIP3L CA12 CA9 CCL2 CCNG2 CD99 CDKN1A CDKN1B COL5A1 CP CXCL8 DDIT3 EDN1 EDN2 ENO1 ENPEP EPAS1 EPO F3 FGF3 FLT1 FOS FTL GAPDH HDAC9 HGF HIF1A HK1 HK2 HMOX1 IGF2 IGFBP1 IGFBP2 IGFBP3 IL6 JUN L1CAM LDHA LRP8 MIF MMP13 NFKB1 P4HA1 PDGFB PFKL PFKP PGF PGK1 PKM PLAUR PRPS1 PTGS2 RP1 SAT1 SLC2A1 SLC2A3 SPP1 STC1 TAGLN TEK TF TFF3 TFRC TGFA TGFB1 TGFB3 TGM2 TH TXN VEGFA VIM XRCC5 XRCC6

Column: HEM3-8-e45-s002.xlsx-Additional_Hypoxia_Signatures-Unnamed_1
Genes (36): ADM ADRA1B AK3 ALDOA ALDOC BNIP3 CA9 CDKN1A CITED2 CP EDN1 ENO1 EPO FLT1 GAPDH HK1 HK2 HMOX1 IGF2 IGFBP1 IGFBP2 IGFBP3 LDHA NOS2 P4HA2 PFKL PGK1 PKM SERPINE1 SLC2A1 SLC2A3 TF TFRC TGFB3 TPI1 VEGFA

Column: HEM3-8-e45-s002.xlsx-Additional_Hypoxia_Signatures-Unnamed_2
Genes (95): ADORA2B AK4 ALDOA ANGPTL4 ANKRD37 ANKRD9 ANLN B4GALT2 BCAR1 BMS1 BNIP3 CA12 CA9 CDC50B CDCA4 CLMB CNIH4 COL4A5 CORO1C COXFA4L2 CXCL8 DPM2 EEF1AKMT4 EIF2S1 GAPDH GEMIN2 GMFB GPN3 GSS HAUS2 HES2 HILPDA HOMER1 IGF2BP2 KCTD11 KRT17 LDHA LDLR METTL22 MIF MNAT1 MRGBP MRPL14 MRPS17 MTX1 NDRG1 NME1 NTMT1 NUDT15 P4HA1 PAWR PDZD11 PEDS1 PFKFB4 PGAM1 PGF PGK1 PLAU PLEKHG3 PPARD PPP4R1 PSMA7 PSMB7 PSMD2 PTGFRN PVR PYGL RAN RHOC RNF24 RNPS1 RUVBL2 S100A10 S100A3 SLC16A1 SLC2A1 SLC6A8 SLCO1B3 SLIRP SNX24 TANC2 TEAD4 TFAP2C TIMM23 TMTC3 TNS4 TPBG TPD52L2 TPI1 TRMT5 TUBB4B VAPB VEGFA VEZT XPO5

Column: HEM3-8-e45-s002.xlsx-Additional_Hypoxia_Signatures-Unnamed_3
Genes (172): ADGRE2 ADM ADORA2B AHNAK2 AK4 AKAP12 ALDOC ANG ANGPTL4 ANKZF1 ARTN ASPH ATF3 ATG14 ATXN1 B3GNT4 BBX BCOR BHLHE40 BNIP3 BNIP3L CA9 CADM1 CAV1 CAVIN1 CCN1 CCN5 CCNG2 CD59 CEMIP CITED2 CSGALNACT1 CSRP2 CXCR4 CYB5A CYP1B1 DAAM1 DDIT4 DDR1 DPYSL2 DPYSL4 DSC2 DST DTNA DUSP1 ECE1 EFNA3 EGFR EGLN1 EGLN3 EGR1 ELF3 ENO2 ERO1A FAM13A FAM162A FAM216A FLNB FOS FYN GADD45B GBE1 GDF15 GJA1 GLRX GPR87 GPRC5A GYS1 HACL2 HCFC1R1 HEY1 HILPDA HK2 HLA-DRB1 IGFBP3 IGFBP5 INHA INSIG2 ISG20 ITPR1 JUN KDM3A KDM4B KLF6 KLF7 KLHL24 KRT15 KRT7 LIMCH1 LOX LOXL1 LOXL2 MAFF MET MT-ND5 MXI1 NAP1L1 NDRG1 NFIL3 NOL3 NR3C1 NREP OBSL1 OLFML2A OPN3 ORAI3 P4HA1 P4HA2 PAM PDGFB PDGFRL PDK1 PFKFB3 PFKP PGAP1 PGK1 PGM1 PIM1 PLAC8 PLAUR PLIN2 PPFIA4 PRKCA PXDN QSOX1 RASA4 RBCK1 RBPJ RLF RNASE4 RRAGD S100A2 S100A4 S100A6 SAMD4A SAT1 SCARB1 SCNN1B SERPINE1 SFXN3 SH3GL3 SLC2A1 SLCO4A1 SORL1 SOX9 SPAG4 SPOCK1 SPRY1 SRD5A3 SRPX STBD1 STC1 STC2 TBC1D3F TGFBI TIPARP TMEFF1 TMEM265 TMEM45A TNFAIP8 TXNIP UPK1A VEGFA VEGFC VLDLR WSB1 YEATS2 YPEL1 ZMYND8 ZNF292 ZNF395 ZNF654

Column: HEM3-8-e45-s002.xlsx-Additional_Hypoxia_Signatures-Unnamed_4
Genes (41): ADORA2B AK4 ALDOA BHLHE40 BNIP3 CCNG2 CDKN1B CDKN1C DDIT4 DEPP1 DUSP1 EFNA1 F3 FOSL2 HNRNPA1 HOXA4 HOXA5 JMJD6 JUNB KDM3A MUC1 NFIL3 P4HA1 P4HA2 PDGFB PFKFB4 PFKP PGK1 PHC2 PLIN2 PPP1R3C RASGRP1 SAP30 SERPINE1 SLC16A3 SLC2A1 SLC2A3 SLC7A5 STC2 TGFA VEGFA

Column: HEM3-8-e45-s002.xlsx-Other_Signatures-Gene_Signatures
Genes (5): ADGRG1 CD34 DNMT3B SOCS2 SPINK2

Column: HEM3-8-e45-s002.xlsx-Other_Signatures-Unnamed_1
Genes (28): ABCC2 BIRC3 CD34 EBF3 EFCC1 EVI2A FBXO21 FCMR GIMAP2 GIMAP6 GIMAP7 GSAP GUCY1A1 HECA HLF HOPX ICAM1 LTB MEF2C MMRN1 PCDHGC3 RBPMS SETBP1 SH3BP5 SLC37A3 SLC38A1 TMEM200A VNN1

Column: HEM3-8-e45-s002.xlsx-Other_Signatures-Unnamed_2
Genes (41): ABCG1 ADGRG1 ARFGEF1 ARL3 ARPP19 ATP1B1 C2CD2 CDIP1 CDK12 CLN5 CSDE1 EEF1AKMT3 EIF2S3 FRMD4B IQGAP2 KLF3 LRRC61 LRRC8B MAP3K7 NAB1 NF1 NIPAL2 PAQR6 PLCH1 PNPLA4 PPIG PPP1R10 PTCD2 PTGDR RABGAP1 RBPMS SETDB1 SLC9A7 TGIF2 TRAF3IP2 UBR5 VGLL4 ZBTB39 ZFP30 ZNF304 ZNF500

Column: HEM3-8-e45-s002.xlsx-Other_Signatures-Unnamed_3
Genes (39): APAF1 BMI1 BRCA1 CBX3 CBX5 CDC7 CHEK1 DAB2IP DUX4 E2F1 E2F6 EED EHMT1 EHMT2 EPC1 EZH2 FOXO4 HLA-G L3MBTL2 MAX MGA PCGF2 PCGF6 PHC1 PHC3 PPP2R5B RAD51 RBBP4 RBBP7 RBBP8 RING1 RNF2 RRM2 RYBP SUZ12 TFDP1 TFDP2 UXT YAF2

Column: HEM3-8-e45-s002.xlsx-Other_Signatures-Unnamed_4
Genes (22): CAVIN3 EEF1A1 GIMAP6 GLIPR1 HLF IFITM1 IL2RG LCP1 LIMD2 LY6S MPL PIK3IP1 PKM PPDPF RPLP1 RPS14 RPS24 RPS4X SEPTIN1 SHISA5 TUBA1B TUBB4B

Column: HEM3-8-e45-s002.xlsx-Other_Signatures-Unnamed_5
Genes (200): ABCB6 ADORA2B AGL AGRN AK3 AK4 AKR1A1 ALDH7A1 ALDH9A1 ALDOA ALDOB ALG1 ANG ANGPTL4 ANKZF1 ARPP19 ARTN AURKA B3GALT6 B3GAT1 B3GAT3 B3GNT3 B4GALT1 B4GALT2 B4GALT4 B4GALT7 BIK BPNT1 CACNA1H CAPN5 CASP6 CD44 CDK1 CENPA CHPF CHPF2 CHST1 CHST12 CHST2 CHST4 CHST6 CITED2 CLDN3 CLDN9 CLN6 COG2 COL5A1 COPB2 CTH CXCR4 CYB5A DCN DDIT4 DEPDC1 DLD DPYSL4 DSC2 ECD EFNA3 EGFR EGLN3 ELF3 ENO1 ENO2 ERO1A EXT1 EXT2 FAM162A FBP2 FKBP4 FUT8 G6PD GAL3ST1 GALE GALK1 GALK2 GAPDHS GCLC GFPT1 GFUS GLCE GLRX GMPPA GMPPB GNE GNPDA1 GOT1 GOT2 GPC1 GPC3 GPC4 GPR87 GUSB GYS1 GYS2 HAX1 HDLBP HK2 HMMR HOMER1 HS2ST1 HS6ST2 HSPA5 IDH1 IDUA IER3 IGFBP3 IL13RA1 IRS2 ISG20 KDELR3 KIF20A KIF2A LCT LDHA LDHC LHPP LHX9 MDH1 MDH2 ME1 ME2 MED24 MERTK MET MIF MIOX MPI MXI1 NANP NASP NDST3 NDUFV3 NOL3 NSDHL NT5E P4HA1 P4HA2 PAM PAXIP1 PC PDK3 PFKFB1 PFKP PGAM1 PGAM2 PGK1 PGLS PGM2 PHKA2 PKM PKP2 PLOD1 PLOD2 PMM2 POLR3K PPFIA4 PPIA PPP2CB PRPS1 PSMC4 PYGB PYGL QSOX1 RARS1 RBCK1 RPE RRAGD SAP30 SDC1 SDC2 SDC3 SDHC SLC16A3 SLC25A10 SLC25A13 SLC35A3 SLC37A4 SOD1 SOX9 SPAG4 SRD5A3 STC1 STC2 STMN1 TALDO1 TFF3 TGFA TGFBI TKTL1 TPBG TPI1 TPST1 TXN UGP2 VCAN VEGFA VLDLR XYLT2 ZNF292

Column: HEM3-8-e45-s002.xlsx-Other_Signatures-Unnamed_6
Genes (200): ABCB7 ACAA1 ACAA2 ACADM ACADSB ACADVL ACAT1 ACO2 AFG3L2 AIFM1 ALAS1 ALDH6A1 ATP1B1 ATP5F1A ATP5F1B ATP5F1C ATP5F1D ATP5F1E ATP5MC1 ATP5MC2 ATP5MC3 ATP5ME ATP5MF ATP5MG ATP5PB ATP5PD ATP5PF ATP5PO ATP6AP1 ATP6V0B ATP6V0C ATP6V0E1 ATP6V1C1 ATP6V1D ATP6V1E1 ATP6V1F ATP6V1G1 ATP6V1H BAX BCKDHA BDH2 CASP7 COX10 COX11 COX15 COX17 COX4I1 COX5A COX5B COX6A1 COX6B1 COX6C COX7A2 COX7A2L COX7B COX7C COX8A COXFA4 CPT1A CS CYB5A CYB5R3 CYC1 CYCS DECR1 DLAT DLD DLST ECH1 ECHS1 ECI1 ETFA ETFB ETFDH FDX1 FH FXN GLUD1 GOT2 GPI GPX4 GRPEL1 HADHA HADHB HCCS HSD17B10 HSPA9 HTRA2 IDH1 IDH2 IDH3A IDH3B IDH3G IMMT ISCA1 ISCU LDHA LDHB LRPPRC MAOB MDH1 MDH2 MFN2 MGST3 MPC1 MRPL11 MRPL15 MRPL34 MRPL35 MRPS11 MRPS12 MRPS15 MRPS22 MRPS30 MTRF1 MTRR MTX2 NDUFA1 NDUFA2 NDUFA3 NDUFA5 NDUFA6 NDUFA7 NDUFA8 NDUFA9 NDUFAB1 NDUFB1 NDUFB2 NDUFB3 NDUFB4 NDUFB5 NDUFB6 NDUFB7 NDUFB8 NDUFC1 NDUFC2 NDUFS1 NDUFS2 NDUFS3 NDUFS4 NDUFS6 NDUFS7 NDUFS8 NDUFV1 NDUFV2 NNT NQO2 OAT OGDH OPA1 OXA1L PDHA1 PDHB PDHX PDK4 PDP1 PHB2 PHYH PMPCA POLR2F POR PRDX3 RETSAT RHOT1 RHOT2 SDHA SDHB SDHC SDHD SLC25A11 SLC25A12 SLC25A20 SLC25A3 SLC25A4 SLC25A5 SLC25A6 SUCLA2 SUCLG1 SUPV3L1 SURF1 TCIRG1 TIMM10 TIMM13 TIMM17A TIMM50 TIMM8B TIMM9 TOMM22 TOMM70 UQCR10 UQCR11 UQCRB UQCRC1 UQCRC2 UQCRFS1 UQCRH UQCRQ VDAC1 VDAC2 VDAC3

Column: HEM3-8-e45-s002.xlsx-Other_Signatures-Unnamed_7
Genes (269): AATF ABCD1 ABCD2 ACE2 ACOD1 ACP5 ADGRB1 AGT AGTR1 AGTR2 AGXT2 AIF1 AKR1C3 AKT1 ALOX12 ALOX5 APOA4 ARF4 ARG2 ASS1 ATG5 ATP2B4 ATP5IF1 ATP7A BCL2 BCO2 BCR BIRC2 BMP7 BNIP3 BRCA1 BST1 C2 CAT CAV1 CCN1 CCN2 CCN6 CCS CD177 CD34 CD36 CD47 CDKN1A CFLAR CLEC7A CLU COA8 COQ7 CPS1 CRP CRYAB CTNS CX3CR1 CYB5R4 CYBA CYBB CYP1A1 CYP1A2 CYP1B1 DDAH1 DDAH2 DDIT4 DHFR DNM2 DRD5 DUOX1 DUOX2 DUOXA1 DUOXA2 EDN1 EGFR EIF6 EPX F2 F2RL1 FANCC FBLN5 FOXM1 FOXO1 FOXO3 FPR2 FYN G6PD GADD45A GBF1 GCH1 GCHFR GLA GLS2 GNAI2 GNAI3 GPX1 GPX3 GRB2 GRIN1 GSTP1 HBA1 HBA2 HBB HBD HBE1 HBG1 HBG2 HBM HBQ1 HBZ HDAC4 HDAC6 HIF1A HK2 HP HSP90AA1 HSP90AB1 HSPD1 ICAM1 IFI6 IFNG IL10 IL1B IMMP2L INAVA INS INSR ITGAM ITGB2 JAK2 KHSRP KLF2 KLF4 KLRC4 KLRK1 LEP LPO LRRK2 MAOB MAPK14 MAPT MCAT MMP3 MMP8 MPO MPV17 MPV17L MT-ND2 MT3 MTOR NCF1 NCF2 NCF4 NDUFA13 NDUFAF2 NDUFS1 NDUFS3 NDUFS4 NFE2L2 NNT NOS1 NOS1AP NOS2 NOS3 NOX1 NOX3 NOX4 NOX5 NOXA1 NOXO1 NQO1 NQO2 NRROS P2RX4 P2RX7 PAGE4 PARK7 PARL PAX2 PDGFB PDGFRB PDK3 PDK4 PID1 PINK1 PKD2 PLA2R1 PLIN5 PMAIP1 PON3 POR PRCP PRDX1 PRDX2 PRDX3 PRDX4 PRDX5 PRDX6 PREX1 PRG3 PRKCD PRKN PTGIS PTGS2 PTK2B PTX3 PXDN PXDNL RAB27A RAC1 RAC2 RFK RGN RHOA RIPK1 RIPK3 RNF41 ROCK2 ROMO1 RORA SELENOS SESN1 SESN2 SFTPD SH3PXD2A SH3PXD2B SIRPA SIRT2 SIRT3 SIRT5 SLC18A2 SLC25A33 SLC30A10 SLC5A3 SLC7A2 SMAD3 SNCA SOD1 SOD2 SOD3 SPHK2 SPR STAT3 STK17A SYK SZT2 TAFA4 TFAP2A TGFB1 TGFBR2 THBS1 TICAM1 TIGAR TLR2 TLR4 TLR6 TMEM106A TNF TP53 TPO TRAP1 TRPV1 TSPO TUSC2 TYROBP UCP1 VAV1 VDAC1 WDR35 XDH ZC3H12A ZNF205

Column: HEM3-8-e45-s002.xlsx-Other_Signatures-Unnamed_8
Genes (124): ABCA2 ABCB9 ACP2 AGA AP1B1 AP1G1 AP1G2 AP1M1 AP1M2 AP1S1 AP1S2 AP1S3 AP3B1 AP3B2 AP3D1 AP3M1 AP3M2 AP3S1 AP3S2 AP4B1 AP4E1 AP4M1 AP4S1 ARSA ARSB ARSG ASAH1 ATP6AP1 ATP6V0A1 ATP6V0A2 ATP6V0A4 ATP6V0B ATP6V0C ATP6V0D1 ATP6V1H CD164 CD63 CD68 CLN3 CLN5 CLTB CLTC CLTCL1 CTNS CTSA CTSB CTSC CTSD CTSE CTSF CTSG CTSH CTSK CTSL CTSO CTSS CTSV CTSW CTSZ DNASE2 DNASE2B ENTPD4 FUCA1 FUCA2 GAA GALC GALNS GBA1 GGA1 GGA2 GGA3 GLA GLB1 GM2A GNPTAB GNPTG GNS GUSB HEXA HEXB HGSNAT HYAL1 HYAL2 HYAL3 HYAL4 IDS IDUA IGF2R LAMP1 LAMP2 LAMP3 LAPTM4A LAPTM4B LAPTM5 LIPA LITAF M6PR MAN2B1 MANBA MCOLN1 MFSD8 NAGA NAGLU NAGPA NAPSA NEU1 NPC1 NPC2 PLA2G15 PPT1 PPT2 PSAP PSAPL1 SCARB2 SGSH SLC11A1 SLC11A2 SLC17A5 SMPD1 SORT1 SPAM1 SUMF1 TCIRG1 TPP1

Column: HEM3-8-e45-s002.xlsx-Other_Signatures-Unnamed_9
Genes (66): AGR2 AMFR ATF4 ATF6 ATF6B ATP2A1 BAK1 BAX BCL2L11 BFAR CDK5RAP3 CEBPB CFTR COPS5 CREB3 CREB3L2 CXCL8 DDIT3 DERL1 DERL2 DERL3 DNAJC10 EIF2AK3 EIF2B5 EIF2S1 ERN1 ERP44 FICD FLOT1 GORASP2 HYOU1 MANF MAP3K5 NCK1 NUPR1 OS9 P4HB PARP16 PIGBOS1 PIK3R1 PPP1R15A PRKN PTPN1 RASGRF1 RASGRF2 RNF183 SCAMP5 SEC16A SELENOS SESN2 TBL2 TMEM33 TMTC3 TMX1 TNFRSF10B TRIB3 UBA5 UBQLN1 UFC1 UFL1 UFM1 USP19 VAPB WFS1 XBP1 YOD1

Column: HEM3-8-e45-s002.xlsx-Other_Signatures-Unnamed_10
Genes (192): ABCE1 AGO2 ALKBH1 ATF4 BANK1 BOLL C8orf88 CCL5 CDC123 COPS5 CTIF DAZ1 DAZ2 DAZ3 DAZ4 DAZL DDX1 DDX3X DENR DHX29 DHX33 DNAJC3 EIF1 EIF1AD EIF1AX EIF1AY EIF1B EIF2A EIF2AK1 EIF2AK2 EIF2AK3 EIF2AK4 EIF2B1 EIF2B2 EIF2B3 EIF2B4 EIF2B5 EIF2D EIF2S1 EIF2S2 EIF2S3 EIF2S3B EIF3A EIF3B EIF3C EIF3CL EIF3D EIF3E EIF3F EIF3G EIF3H EIF3I EIF3J EIF3K EIF3L EIF3M EIF4A1 EIF4A2 EIF4B EIF4E EIF4E1B EIF4E2 EIF4E3 EIF4EBP1 EIF4EBP2 EIF4EBP3 EIF4G1 EIF4G2 EIF4G3 EIF4H EIF5 EIF5B EIF6 FMR1 GLE1 HABP4 HSPB1 IMPACT KHDRBS1 KLHL25 LARP1 LTO1 MCTS1 METTL3 MIF4GD MTFMT MTIF2 MTIF3 MTOR NCBP1 NCBP2 NCK1 NCK2 NPM1 PABPC1 PAIP1 PAIP2 PAIP2B POLR2D POLR2G PPP1CA PPP1R15A PPP1R15B RBM4 RPL10 RPL10A RPL11 RPL12 RPL13 RPL13A RPL14 RPL15 RPL17 RPL18 RPL18A RPL19 RPL21 RPL22 RPL23 RPL23A RPL24 RPL26 RPL27 RPL27A RPL28 RPL29 RPL3 RPL30 RPL31 RPL32 RPL34 RPL35 RPL35A RPL36 RPL36A RPL37 RPL37A RPL38 RPL39 RPL4 RPL41 RPL5 RPL6 RPL7 RPL7A RPL8 RPL9 RPLP0 RPLP1 RPLP2 RPS10 RPS11 RPS12 RPS13 RPS14 RPS15 RPS15A RPS16 RPS17 RPS18 RPS19 RPS2 RPS20 RPS21 RPS23 RPS24 RPS25 RPS26 RPS27 RPS27A RPS28 RPS29 RPS3 RPS3A RPS4X RPS4Y1 RPS5 RPS6 RPS6KB1 RPS6KB2 RPS7 RPS8 RPS9 RPSA RXRA TNF TPR UBA52 UHMK1 YTHDF1 YTHDF2 YTHDF3
